Source: Rummagene, which extracts columns of genes from supplementary tables. Genes are given as human symbols even where the study used another organism, and not in the table's order.

Genes (9): MACF1, RSL1D1, RASA1, ELF4, COL4A6, SLC7A3, NFKB2, KLHL1, SLF2
Column: 41467_2022_34349_MOESM10_ESM.xlsx-Supplementary_Data_7-Unnamed_11
Caption: (MAF <0.005), analysis under a recessive model of inheritance identified biallelic variants in SLF2 (FAM1**7**)  Supplementary Data 7

Genes (12): NIBAN1, SLF2, MAML2, GXYLT1, WDR89, STS, GPRC6A, SPATA31F1, IL13RA2, ZNF141, F13A1, FAM184B
Column: 41467_2022_34349_MOESM6_ESM.xlsx-Supplementary_Data_3-Unnamed_11
Caption: Supplementary Data 3

Genes (20): SYNM, MYOF, SLF2, PKD1L2, LRRIQ4, PTGES3, CNOT1, CASKIN1, CROT, SUPT20HL1, CFAP299, HMBS, KIF20B, ZNF397, MYO7A, TPSB2, MUC19, DSPP, GOLGA6L22, NRG2
Column: 41467_2022_34349_MOESM5_ESM.xlsx-Sheet1-Unnamed_11
Caption: Supplementary Data 2

Genes (6): ANP32D, POLA2, SLF2, DNAH7, SGPP2, RYR3
Column: 41467_2022_34349_MOESM9_ESM.xlsx-Supplementary_Data_6-Unnamed_11
Caption: Supplementary Data 6

Paper: PMC9636423
